Paper: PMC11053129
Gene lists read by software from the paper's tables and supplementary files (Rummagene). Names were converted to human gene symbols, whatever the organism studied; row order is not kept.

Column: 41467_2024_47911_MOESM1_ESM.pdf-0-Causative; 41467_2024_47911_MOESM4_ESM.xlsx-Figure_3_PLS-DA-PLS-DA_of_each_IRD_subgroup_compared_with_that_of_the_control_group
Genes (5): ABCA4, CYP4V2, EYS, PRPF31, USH2A
